Paper: PMC8326905
Gene lists read by software from the paper's tables and supplementary files (Rummagene). Names were converted to human gene symbols, whatever the organism studied; row order is not kept.

Column: fphys-12-715485.nxml--Gene_or_locus
Caption: 2021. Some of these loci contain genes encoding proteins that are imported into mitochondria (**Table 2**)  Examples of gene loci of mitochondrial proteins associated with kidney functionMRPS30SLC25A29CPS1RDH14DMGDHMSRAAGMATCYP24A1SND1MYO19CEP89
Genes (11): DMGDH, MYO19, AGMAT, MSRA, CYP24A1, CPS1, SLC25A29, SND1, CEP89, RDH14, MRPS30
